Paper: PMC4116514 (part 10 of 10)
Source: Rummagene, which extracts columns of genes from supplementary tables. Genes are given as human symbols even where the study used another organism, and not in the table's order.

Column: oncotarget-05-3697-s003.xlsx-PPIN_bottleneck-Gene_Symbol
Genes (964): AATF, ABCA1, ABI1, ABI2, ABL1, ABL2, ACO1, ACTL6B, ACTN1, ACVR1, ACVR1B, ADRB2, AFDN, AIP, AKAP9, AKT1, AKT2, ALK, ALOX5, AMOT, ANAPC4, ANKRD28, ANP32A, ANXA1, ANXA2, AP2B1, AP2M1, APBB1, APC, APLF, APOE, APP, APPL1, APTX, AR, ARAF, ARHGDIA, ARIH2, ARNT, ARRB1, ARRB2, ASAP2, ASF1B, ATF2, ATF4, ATF7, ATM, ATN1, ATP1A1, ATP2A2, ATP5MF, ATR, ATXN1, ATXN3, AURKA, AURKB, AXIN1, AXL, BACE1, BAD, BAG3, BAG6, BAIAP2, BANF1, BARD1, BAZ1B, BCAR1, BCL10, BCL2, BCL2L1, BCL2L11, BCL3, BCL6, BCR, BECN1, BLM, BLNK, BMI1, BMPR1A, BMPR1B, BMPR2, BRCA1, BRCA2, BRD4, BTK, BUB1, BUB1B, BUB3, CACNA1C, CAD, CALM1, CAMK1D, CAMK2A, CAMK2D, CAMK2G, CANX, CAPN2, CAPZA1, CARHSP1, CASK, CASP2, CASP3, CASP8, CASP9, CAV1, CBFA2T3, CBL, CBLB, CBX1, CBX3, CBX4, CCAR2, CCNA2, CCNB1, CCND1, CCNE1, CCR5, CCT2, CD247, CD28, CD4, CD44, CDC20, CDC25A, CDC25C, CDC27, CDC34, CDC37, CDC42, CDC5L, CDC6, CDH1, CDH2, CDH5, CDK1, CDK2, CDK2AP1, CDK4, CDK5, CDK5R1, CDK6, CDK7, CDK8, CDK9, CDKN1A, CDKN1B, CDKN2A, CEBPA, CEBPB, CENPA, CENPF, CENPU, CEP55, CFL1, CFLAR, CFTR, CHD4, CHEK1, CHEK2, CHGB, CHUK, CIAO1, CIITA, CLIC1, CLK3, CLTC, COP1, COPS6, CREB1, CREBBP, CRHR1, CRK, CRKL, CRMP1, CRYAB, CSF2RB, CSK, CSNK1A1, CSNK1D, CSNK1E, CSNK2A1, CSNK2A2, CSNK2B, CTBP1, CTDP1, CTNNA1, CTNNB1, CTNND1, CTTN, CUL5, CUX1, CXCR4, CYBA, CYP17A1, CYTH2, DAB2, DAPK1, DAPK3, DAXX, DAZAP1, DCTN1, DDB1, DDIT3, DDR1, DDR2, DDX20, DDX3X, DDX5, DES, DLG1, DLG2, DLG4, DNM1, DNM1L, DNM2, DNMT1, DNMT3A, DSP, DTNB, DTX1, DVL2, DYNLL1, DYRK2, E2F1, ECSIT, EEF1A1, EEF1D, EEF2, EGFR, EIF2AK2, EIF2S1, EIF2S2, EIF3F, EIF4A2, EIF4A3, EIF4B, EIF4E, EIF4G1, EIF6, ELAVL1, ELF3, ELK1, EMD, ENO1, EP300, EPAS1, EPB41, EPB41L3, EPHA2, EPHA3, EPHB2, ERBB2, ERCC3, ESR1, ESR2, ETS1, ETV5, ETV6, EWSR1, EXOSC5, EZR, F11R, FADD, FAF1, FANCI, FBL, FBXW7, FES, FGF2, FGFR1, FGFR2, FGFR3, FGR, FHL1, FHL2, FHOD1, FLNA, FLNC, FLOT1, FLT1, FLT3, FOS, FOXA2, FOXO1, FRAT1, FSCN1, FURIN, FUS, FXYD1, FYN, FZR1, G3BP1, GADD45A, GAPDH, GATA1, GDI2, GEM, GFAP, GGA1, GHR, GHRL, GIGYF2, GIT1, GIT2, GJA1, GLI3, GMNN, GNA12, GNA13, GNAI2, GNAZ, GORASP2, GRB2, GRIA1, GRIN1, GRIN2B, GRK2, GSK3A, GSK3B, GSN, GSTP1, GTF2A1, GTF2B, GTF2E1, GTF2F1, GTF2I, H1-1, H1-2, H2AX, H3-3A, H3C1, HADHB, HBP1, HCK, HCLS1, HDAC1, HDAC2, HDAC3, HDAC4, HDAC5, HDAC6, HDAC7, HDAC8, HDAC9, HES1, HIF1A, HIPK2, HIRA, HLA-A, HLA-B, HNF1A, HNF4A, HNRNPA1, HNRNPC, HNRNPD, HNRNPH1, HNRNPK, HNRNPL, HNRNPU, HNRNPUL1, HSF1, HSP90AA1, HSP90AB1, HSPA1L, HSPA8, HSPA9, HSPB1, HSPB8, HTRA2, HTT, HUWE1, ID2, ID3, IFNAR1, IGF1R, IGFBP3, IKBKB, IKBKE, IKBKG, IL10RA, IL16, IL6ST, ILF3, ILK, ING1, INSR, IQGAP1, IRAK1, IRF5, IRF7, IRS1, ITCH, ITGA4, ITGB1, ITGB1BP1, ITGB2, ITGB3, ITGB3BP, ITGB4, ITGB5, ITPR1, JAK1, JAK2, JUNB, JUND, JUP, KAT5, KAT7, KCNB1, KCND2, KCNH2, KCNJ2, KCNQ1, KDR, KHDRBS1, KHDRBS2, KHSRP, KIF2C, KIT, KLC1, KPNA2, KRT18, KRT19, KRT20, KRT8, LATS1, LATS2, LCK, LCP1, LDHA, LDOC1, LEF1, LGALS3, LIMK1, LIPE, LMNB1, LRP1, LRP6, LRRC4C, LUC7L2, LYN, MACF1, MAGEA11, MAGED1, MAP1LC3A, MAP2, MAP2K1, MAP2K7, MAP3K1, MAP3K10, MAP3K11, MAP3K14, MAP3K3, MAP3K5, MAP3K7, MAP4K1, MAPK1, MAPK14, MAPK3, MAPK6, MAPK8, MAPK9, MAPKAPK2, MAPKAPK5, MAPT, MARK3, MARK4, MAST1, MAST2, MATR3, MAX, MBD3, MBP, MC4R, MCL1, MCM2, MCM3, MCM5, MCM7, MCTS1, MDC1, MDFI, MDM2, MDM4, MED1, MED28, MEF2C, MET, MFN2, MITF, MLF2, MME, MMP14, MMP2, MORF4L1, MSN, MST1R, MSX2, MTA1, MTA2, MTOR, MUC1, MYB, MYBBP1A, MYBL2, MYC, MYH10, MYH9, MYOD1, NAP1L1, NCAPH, NCBP1, NCF1, NCK1, NCOA1, NCOA2, NCOA3, NCOA6, NCOR1, NCOR2, NCSTN, NDC80, NDEL1, NDRG1, NEDD4L, NEFL, NEK2, NEK6, NEUROD1, NEUROD4, NF2, NFKB1, NFKB2, NFKBIA, NFKBIB, NGFR, NHERF1, NINL, NIPBL, NKX3-1, NLK, NMI, NMT1, NOS3, NOXA1, NPHP1, NPHS1, NPM1, NR0B2, NR2F6, NR3C1, NR4A1, NR5A1, NRXN1, NSF, NTRK1, NUCLEOLIN, NUDT3, NUMA1, NUP62, OPRM1, OPTN, ORAI1, ORC4, OXSR1, PA2G4, PAICS, PAK1, PAK2, PARD3, PARK7, PARP1, PAX3, PBX2, PCBD1, PCBP1, PCM1, PCNA, PDE3B, PDGFRA, PDGFRB, PDK2, PDPK1, PEA15, PEBP1, PFN1, PGAM1, PGR, PHB1, PHB2, PIAS1, PIK3C3, PIK3R1, PIK3R3, PIN1, PINK1, PINX1, PITPNA, PKM, PKN1, PLA2G4A, PLAU, PLCB3, PLCG1, PLD1, PLD2, PLG, PLK1, PLSCR1, PML, PNMA1, POLR2A, POLR3D, POU2F1, POU5F1, PPARA, PPARG, PPP1CA, PPP1CC, PPP1R14A, PPP2CA, PPP2R1A, PPP2R1B, PRDX1, PRDX6, PRKAB1, PRKACA, PRKAR1A, PRKCA, PRKCB, PRKCD, PRKCE, PRKCG, PRKCH, PRKCI, PRKCZ, PRKD1, PRKDC, PRKG1, PRKN, PRMT1, PRMT5, PRNP, PRPF3, PRRC2A, PSEN1, PSEN2, PSMA6, PSMA7, PSMC2, PSMC3, PSMC5, PTBP1, PTEN, PTGES3, PTGIR, PTK2, PTK2B, PTPN1, PTPN11, PTPN12, PTPN6, PTPRC, PTS, PXN, QDPR, QKI, RAB11A, RAB5A, RABEP1, RAC1, RACGAP1, RACK1, RAD23B, RAD51, RAD9A, RAF1, RALA, RAN, RANGAP1, RAP1A, RAP1B, RAPGEF2, RARA, RARG, RASSF1, RB1, RBBP5, RBBP8, RBFOX2, RBL1, RBL2, RBM10, RBPMS, RCC1, RCHY1, RDX, REL, RELA, RELB, RET, RGS10, RGS16, RGS19, RGS2, RHOA, RHOB, RICTOR, RIF1, RIPK1, RIPK2, RIPK3, RNF11, RNF20, RNF4, RNF40, RNF7, RNPS1, RPA1, RPA2, RPL11, RPL13A, RPS10, RPS19, RPS27, RPS3, RPS6, RPS6KA1, RPS6KA3, RPS6KA5, RPS6KB1, RTN4, RUNX1T1, RUVBL1, RUVBL2, RXRA, RYR2, S100A9, S1PR1, SAFB2, SART3, SAT1, SCN5A, SCP2, SDC2, SERBP1, SET, SETDB1, SF3B1, SF3B4, SFN, SFPQ, SGK1, SH2B1, SH3GL1, SH3GL2, SH3GLB1, SH3RF1, SHC1, SIAH1, SIAH2, SIRT1, SIRT2, SIVA1, SKP2, SLBP, SLC2A4, SLC3A2, SLC4A1, SLC9A1, SMAD1, SMAD2, SMAD3, SMAD4, SMAD7, SMAD9, SMARCA4, SMARCB1, SMARCC2, SMARCE1, SMC1A, SMC3, SMNDC1, SMYD2, SNAI1, SNAP23, SNAP25, SNAPIN, SNCA, SND1, SNIP1, SNRNP70, SNTA1, SNW1, SOCS3, SOS1, SOX10, SOX2, SOX9, SP1, SPEN, SPHK1, SPRY2, SPTAN1, SPTBN1, SQSTM1, SRC, SREBF1, SREBF2, SREK1, SRF, SRPK1, SRRM1, SRRM2, SRSF1, SRSF2, SSB, SSRP1, SSTR2, STAT1, STAT3, STAT5A, STAT5B, STAT6, STC2, STING1, STIP1, STK24, STK3, STK38, STK39, STK4, STRAP, STUB1, STX1A, SUFU, SUMO1, SUMO3, SUMO4, SYK, SYN1, SYNCRIP, TAB1, TAF1, TAF10, TAL1, TBC1D4, TBK1, TCF3, TCF4, TCOF1, TDP2, TERF1, TERF2, TERF2IP, TERT, TESK1, TFAP2A, TFCP2, TFE3, TFG, TFPI, TFRC, TGFB1I1, TGFBR1, TGFBR2, TGM2, THRA, THRAP3, THRB, TIRAP, TK1, TLE1, TLN1, TLR4, TNF, TNIK, TNK2, TNKS, TNNI3, TOB1, TOP1, TOP2A, TOPBP1, TP53, TP63, TP73, TPT1, TRAF2, TRAF4, TRIB3, TRIM24, TRIM28, TRIM29, TRIP10, TRIP6, TRPC3, TRPC6, TRPV1, TSC2, TSC22D3, TSC22D4, TSNAX, TTN, TUBB3, TUBG1, TULP3, TXN, TYK2, TYROBP, UBB, UBE2A, UBE2I, UBE2L3, UBE2N, UBE2O, UBR5, UBTF, UBXN1, UHRF1, UIMC1, UPF1, USF1, USP15, UTRN, VAMP3, VASP, VAV1, VAV2, VCL, VCP, VDAC1, VDR, VHL, VIM, VTN, WAS, WASF1, WNK1, WRN, WWP1, XIAP, XPO1, XRCC1, XRCC4, XRCC5, XRCC6, YAP1, YBX1, YES1, YWHAB, YWHAE, YWHAG, YWHAH, YWHAQ, YWHAZ, YY1, ZAP70, ZBED1, ZBTB16, ZHX1, ZNF277, ZNF420, ZYX

Column: oncotarget-05-3697-s003.xlsx-PPIN_nonbottleneck-Gene_Symbol
Genes (1244): AARS2, ABCB1, ABCC1, ABCF1, ABCG2, ACACA, ACACB, ACAP1, ACAP2, ACE, ACIN1, ACP1, ACVR2A, ACVR2B, ACVRL1, ADAM15, ADAM17, ADAP1, ADCY3, ADD1, ADD2, ADD3, ADI1, ADRB1, AFAP1, AFAP1L2, AGAP2, AGGF1, AGTR1, AHR, AICDA, AIMP1, AIRE, AK2, AKAP10, AKAP13, AKAP8, AKIRIN2, AKT1S1, AKT3, ALDH5A1, ALYREF, AMPH, ANAPC1, ANAPC7, ANKLE2, ANKRD1, ANKRD17, ANKRD2, ANKS1A, ANP32B, ANXA11, ANXA6, APLP2, APOBEC3G, AQP1, AQP4, AQP5, ARAP1, ARFGEF1, ARFIP1, ARFIP2, ARHGAP19, ARHGAP20, ARHGAP22, ARHGAP24, ARHGAP33, ARHGAP35, ARHGAP5, ARHGDIB, ARHGEF1, ARHGEF2, ARHGEF4, ARID1A, ARID3A, ARID4A, ARPC1B, ARPC5, ASAP3, ASCC1, ASCC3, ASF1A, ASIC1, ATF1, ATF6, ATP2B4, ATRIP, ATXN10, ATXN2L, AURKC, AVEN, AVPR2, BACH2, BAG2, BARX1, BAX, BAZ2A, BBC3, BCAM, BCL11A, BCL2L12, BCLAF1, BDKRB2, BEST1, BFAR, BIK, BIRC5, BLK, BLVRA, BMAL1, BMF, BMP2K, BMX, BOD1L1, BORA, BPNT1, BRAF, BRD2, BRD9, BRSK1, BRSK2, BTG1, C1R, C1orf198, C5AR1, CA9, CABLES1, CABYR, CACNA1H, CACNB2, CALD1, CALU, CAMK1, CAMK1G, CAMK2B, CAMK4, CAMKK1, CAMKK2, CAMSAP1, CARD11, CARD9, CASP6, CASQ2, CASR, CAT, CAV2, CBLC, CBY1, CC2D1A, CCDC50, CCDC6, CCDC82, CCDC88A, CCM2, CCND2, CCND3, CCNH, CCNL2, CCNQ, CCR2, CD19, CD226, CD300LF, CD33, CD3E, CD3G, CD46, CD5, CD79A, CD79B, CDC16, CDC23, CDC25B, CDC42BPA, CDC7, CDCA5, CDCA7L, CDCA8, CDCP1, CDK11B, CDK16, CDK19, CDK3, CDKL3, CDKL5, CDKN2D, CDT1, CDX2, CELF1, CENPE, CEP250, CEP43, CERT1, CETN2, CFL2, CHAF1B, CHAT, CHD7, CHMP3, CHN2, CHRM2, CHRNA7, CHTF18, CIC, CILK1, CIT, CITED1, CKAP2, CKM, CLASP2, CLASRP, CLCN3, CLDN3, CLDN4, CLDN7, CLIC5, CLIP1, CLK1, CLK2, CLK4, CLOCK, CLSPN, CLTB, CNN2, CNN3, CNOT12, CNOT2, CNOT6, CNTROB, COL17A1, CORO1B, CORO1C, CORO7, CPAP, CPSF3, CRIP2, CRTC2, CRY1, CSDC2, CSDE1, CSNK1A1L, CSNK1G1, CSNK1G2, CSNK1G3, CSRP1, CSRP3, CSTF2T, CTLA4, CTPS1, CTPS2, CTTNBP2NL, CUEDC2, CXXC1, CYLD, CYP19A1, CYP3A4, DAB2IP, DACT1, DAP, DAP3, DAPK2, DAPP1, DBF4, DBNL, DCK, DCLK1, DCLK2, DCLRE1B, DCLRE1C, DCP1A, DCX, DDI2, DDX19B, DDX39A, DDX4, DDX6, DEPTOR, DGCR8, DGKA, DGKD, DHX38, DIAPH2, DIAPH3, DLC1, DLGAP5, DMAP1, DMPK, DNAJB2, DNAJC5, DOCK7, DOK1, DPF2, DPYSL2, DPYSL3, DRG1, DROSHA, DSN1, DSTN, DTL, DUOX1, DUSP1, DUSP16, DUSP3, DUSP5, DUSP6, DUT, DYRK1A, DYRK1B, DYRK3, DYRK4, E2F3, EBF4, ECE1, ECT2, EDC3, EDF1, EEA1, EEF2K, EFHD2, EGLN2, EIF2A, EIF2AK1, EIF2AK3, EIF2AK4, EIF2B1, EIF2B5, EIF2S3, EIF4EBP1, EIF4ENIF1, EIF4G3, EIF4H, EIF5, ELF4, ELL, ELL3, ELMO1, EML3, ENG, ENOX2, EP400, EPHB1, EPHB3, EPOR, EPRS1, ERAL1, ERCC6, ERCC6L, ERF, ESPL1, ETF1, ETS2, ETV1, EVX1, EXOC7, EXOSC3, EXOSC7, EXOSC9, EYA2, EYA3, EZH1, EZH2, F3, F5, FABP4, FAM110A, FANCA, FANCD2, FANCE, FARS2, FARSA, FASTK, FBP1, FBXO3, FBXO31, FBXO4, FBXO43, FBXO5, FCGR2A, FCGR2B, FCGR2C, FCRL3, FER, FGA, FGFR4, FHIT, FIP1L1, FLI1, FLII, FLOT2, FLT4, FMR1, FOSB, FOSL1, FOXC1, FOXG1, FOXK2, FOXL2, FOXM1, FOXN2, FOXN3, FOXO3, FOXO4, FPR1, FRK, FUBP1, FXR1, FYB1, G6PD, GAB1, GAB2, GABPA, GAD1, GADD45GIP1, GAS7, GATA2, GATA3, GATA4, GATA6, GATAD2A, GBF1, GCM1, GEMIN2, GEMIN7, GFPT1, GINS2, GLI1, GLO1, GLRB, GMEB1, GMFB, GMPS, GPBP1, GPBP1L1, GPD1L, GPI, GPM6A, GPS1, GPSM2, GPX1, GRB10, GRB7, GRHL1, GRIN2A, GRK1, GRK3, GRK4, GRK5, GRK6, GRK7, GTF2IRD2, GTF3C3, GTSE1, GUCY1B1, GYS1, H1-4, H1-5, H2BC3, HABP4, HASPIN, HCN4, HCRTR1, HDLBP, HES6, HHEX, HIPK1, HIRIP3, HJURP, HLCS, HMG20B, HMGA1, HMGN1, HMGN3, HMGN5, HMOX1, HNRNPH2, HNRNPH3, HOXB7, HPCA, HSD17B10, HSFX1, HSPA2, HSPB6, IBTK, ICAM3, ID1, ID4, IER3, IFI16, IFI27, IGF2R, IKZF1, IL2RA, IL2RB, ILRUN, IMPDH2, INCA1, INCENP, INO80E, IP6K2, IRAK3, IRAK4, IREB2, IRF3, ITGB7, ITK, ITPKA, JADE1, JAK3, JDP2, KARS1, KATNA1, KCNA3, KCNA4, KCNA5, KCNAB2, KCNE3, KCNIP1, KCNIP2, KCNIP3, KCNIP4, KCNJ1, KCNJ3, KCNJ4, KCNK3, KCNK9, KCNMA1, KCNN2, KDELR1, KDM2A, KDM4C, KDM5D, KIF22, KIF23, KIR3DL1, KIZ, KLC2, KLF5, KLHL25, KNL1, KRAS, KSR1, KSR2, L1CAM, LARP1, LAS1L, LASP1, LAT, LAT2, LCP2, LIFR, LIG1, LIG3, LIG4, LIMA1, LIMK2, LMNB2, LMTK2, LRCH3, LRRFIP1, LRRK1, LRRK2, LRWD1, LSP1, LSR, LTB4R, LUZP1, LY96, LYL1, LZTFL1, LZTS1, MAD1L1, MAF1, MAFA, MAGEA12, MAGEA6, MAK, MAOA, MAP2K2, MAP2K3, MAP2K4, MAP2K5, MAP2K6, MAP3K12, MAP3K13, MAP3K6, MAP3K8, MAP4K2, MAP4K3, MAP4K5, MAP9, MAPK10, MAPK11, MAPK12, MAPK13, MAPK15, MAPK7, MAPK8IP1, MAPK8IP3, MAPKAP1, MAPKAPK3, MAPRE3, MARCKS, MARCKSL1, MARK1, MARK2, MATK, MAZ, MBD4, MBNL1, MCM4, MCOLN1, MEF2A, MEF2D, MELK, MEN1, MEOX1, METTL1, MFN1, MICALL1, MIEF1, MIS18BP1, MKI67, MKNK1, MKNK2, MLX, MOB1A, MOB1B, MOK, MOS, MPZL1, MRE11, MRPL18, MRPS18B, MRTFA, MSANTD2, MTCP1, MTF2, MTHFD1L, MXD1, MYBL1, MYBPC3, MYCL, MYCN, MYEF2, MYF5, MYF6, MYH2, MYL12B, MYL9, MYLK, MYLK2, MYO3A, MYOM2, NAA16, NABP1, NABP2, NACA, NACC2, NANOS1, NASP, NBN, NCALD, NCAPG, NCBP2, NCF2, NCF4, NCOA4, NDE1, NDFIP2, NDRG2, NDUFA13, NDUFB2, NDUFB4, NDUFS4, NEDD1, NEFH, NEIL2, NEK1, NEK10, NEK11, NEK3, NEK7, NEK8, NEK9, NFAT5, NFATC1, NFATC3, NFATC4, NHEJ1, NIFK, NMNAT1, NMRAL1, NNT, NOB1, NOC2L, NOC4L, NOL7, NOS2, NOSIP, NPAT, NPR1, NPR2, NR1D1, NR1H3, NR1H4, NR1I2, NR1I3, NR5A2, NRBP1, NREP, NRIP2, NSD2, NSUN2, NTRK2, NTRK3, NUAK1, NUAK2, NUCKS1, NUDC, NUFIP2, NUMB, NUP107, NUP133, NUP153, NUP214, NUP50, NUP98, NXF3, OAS1, OCLN, OLIG3, ONECUT1, OPRD1, ORC1, ORC2, OSBP, OTUD7B, PABIR1, PACS1, PAH, PAK4, PAK6, PALLD, PARN, PARP10, PASK, PATL1, PBK, PBRM1, PCBP2, PCBP3, PCGF6, PCNT, PDC, PDCD10, PDCD2, PDCD4, PDCD5, PDCL, PDE10A, PDE3A, PDE4A, PDE4B, PDE4D, PDE5A, PDE6G, PDHA1, PDHA2, PDIA6, PDIK1L, PDK1, PDK3, PDK4, PDLIM5, PDS5A, PDS5B, PDX1, PECAM1, PELI1, PELI2, PELP1, PER1, PER2, PER3, PFDN5, PFKFB2, PFKFB3, PGM1, PHAX, PHF14, PHF20, PHF6, PHLDA1, PHLPP1, PHOX2A, PI4KB, PIK3AP1, PIK3R4, PIKFYVE, PIM1, PIM2, PIM3, PIN4, PIP4K2A, PIP4K2B, PIP5K1B, PIP5K1C, PIR, PITPNM1, PITX1, PJA2, PKD1, PKD2, PKMYT1, PKN2, PKN3, PKNOX1, PLAGL2, PLCB1, PLCD4, PLCG2, PLEK, PLEKHA4, PLK2, PLK3, PLK4, PLN, PLSCR3, PLXNB1, PMAIP1, PMF1, POGZ, POLD3, POLD4, POLDIP3, POLH, POLK, POLL, POLR1C, POLR3K, POP7, POU3F2, PPARGC1A, PPIE, PPP1R12A, PPP1R12B, PPP1R12C, PPP1R13L, PPP1R14B, PPP1R14C, PPP1R1A, PPP1R1B, PPP1R2, PPP1R35, PPP1R3A, PPP1R3C, PPP1R8, PPP1R9A, PPP2R5A, PPP2R5C, PPP2R5D, PPP5C, PQBP1, PRC1, PRDM1, PRDM10, PRDX5, PRIM2, PRKACB, PRKAG3, PRKAR2B, PRKCQ, PRKD2, PRKD3, PRKG2, PRKX, PRMT6, PRMT8, PROM1, PRP4K, PRPF31, PRPF8, PSIP1, PSMA8, PSPC1, PTHLH, PTK6, PTPN2, PTPN22, PTPN3, PTPN7, PTPRA, PTPRT, PTRH2, PUM1, PXK, PYCR1, PYCR2, PYGB, QTRT1, R3HDM2, RAB11FIP2, RAB14, RAB5B, RAB5C, RAD1, RAD17, RAD18, RAD52, RAG2, RALB, RALBP1, RALY, RANBP3, RAP1GAP, RAP1GAP2, RAPGEF1, RASGRF1, RASGRP1, RASGRP3, RBBP9, RBM12, RBM17, RBM19, RBM38, RBM4, RBM42, RBM8A, RBSN, RCAN1, RELL2, REV3L, RFC5, RFWD3, RGCC, RGS13, RGS14, RGS7, RHBG, RHOT1, RHOU, RIGI, RIN1, RIOK1, RMI1, RNASEH2C, RND3, RNF14, RNH1, ROBO1, ROCK1, ROCK2, RORA, RPA4, RPL12, RPLP2, RPRD1B, RPS20, RPS27L, RPS6KA2, RPS6KA4, RPS6KA6, RPS6KB2, RPTOR, RRAD, RRAGC, RRAS, RRM2, RRM2B, RRN3, RSBN1, RSKR, RUFY1, RUNX1, RUNX2, RUNX3, RXRG, S100A11, SAMHD1, SAV1, SCML2, SCYL1, SCYL2, SCYL3, SEC14L2, SERPINF1, SF1, SF3B2, SFMBT1, SGK2, SGK3, SGO1, SH2B3, SH2D2A, SH3BP2, SH3PXD2B, SHC3, SHOX, SIGLEC10, SIK1, SIK2, SIK3, SKAP1, SKI, SLAIN2, SLAMF1, SLC12A1, SLC12A2, SLC12A3, SLC12A6, SLC25A4, SLC4A1AP, SLC4A4, SLC6A2, SLC6A4, SLC9A5, SLITRK1, SLN, SLX4, SMAD6, SMARCAD1, SMG1, SMPD1, SMUG1, SNAI2, SNCAIP, SNCB, SNF8, SNRK, SNRPB, SNRPE, SNUPN, SOD1, SORBS3, SORL1, SP100, SP140L, SP3, SPAG5, SPAG7, SPAG9, SPDL1, SPHK2, SPIB, SPN, SPR, SRA1, SRPK2, SRRT, SRSF10, SRSF11, SRSF4, SRSF6, SRSF9, SRXN1, SSBP3, SSBP4, SSH1, SSX2, STAP2, STAT2, STIM1, STK16, STK17A, STK25, STK26, STK33, STK36, STK38L, STK40, STMN1, SUB1, SUDS3, SUGP2, SUGT1, SULT4A1, SUN2, SUPT5H, SUPT6H, SYN3, SYNJ2, SYT6, SYTL1, TACC1, TACC3, TAF5L, TAGLN, TAGLN2, TAL2, TANC1, TAOK1, TAOK3, TARDBP, TAX1BP1, TBC1D1, TBC1D10B, TBCB, TBCE, TBL1XR1, TBX20, TBXA2R, TCEAL6, TCF7L2, TDP1, TDRD1, TEAD1, TEC, TELO2, TESK2, TEX14, TFAM, TH, THOC1, THOC5, TIA1, TICAM2, TIMM23, TIPIN, TLK1, TLK2, TLR5, TMOD1, TNNI3K, TNS3, TOB2, TOPORS, TOR1AIP1, TPD52, TPH2, TPPP, TPR, TPX2, TRAT1, TRIB2, TRIM14, TRIM16, TRIM21, TRIM26, TRIM36, TRIO, TRIOBP, TRIP4, TRNAU1AP, TRPM7, TRPV4, TRPV5, TRPV6, TSN, TSPY1, TSPYL2, TSR1, TSSK2, TSSK4, TTBK1, TTC3, TTF2, TTK, TUBA1C, TUFM, TULP4, TUT1, TUT4, TWIST1, TYMS, TYR, TYRO3, U2AF1, UBE2B, UBE2R2, UBE2V1, UBE2V2, UBR4, UGT2B7, UHMK1, ULK1, UNG, UPK3A, URI1, USP10, USP28, USP34, UTP18, VAV3, VIL1, VIPAS39, VPS39, VPS72, VRK1, VRK2, VRK3, WASF2, WDR77, WEE1, WIPF1, WNK4, WT1, WWC1, WWOX, WWTR1, XPA, XPR1, ZBTB2, ZBTB4, ZBTB44, ZC3H11A, ZC3H18, ZC3H4, ZC3H7A, ZC3HC1, ZCCHC10, ZCCHC8, ZCRB1, ZEB2, ZFP36, ZFP36L1, ZIC4, ZMAT2, ZMYM2, ZMYM3, ZNF148, ZNF160, ZNF184, ZNF280D, ZNF32, ZNF346, ZNF385A, ZNF396, ZNF397, ZNF410, ZNF414, ZNF496, ZNF502, ZNF519, ZNF609, ZNF626, ZNF655, ZNF671, ZNF746, ZNF768, ZNF784, ZNHIT1, ZRANB2, ZSCAN18, ZW10
